Paper: PMC13597436 (part 2 of 3)
Source: Rummagene, which extracts columns of genes from supplementary tables. Genes are given as human symbols even where the study used another organism, and not in the table's order.

Column: Table3.xlsx-Table_4-SYMBOL
Genes (820): MB21D2, ARMH1, TBC1D31, MACIR, SPATA12, FAM111B, EAF2, DDX23, SH3RF1, COLEC12, ICAM1, CCDC68, GADD45B, CXCL6, PLSCR4, RTL10, JAK3, MCL1, KCNE3, ENC1, MPHOSPH8, TRIB1, ZFP69, CRISPLD1, RHOBTB1, RIN2, APBB1IP, PLEK2, FAM53B, MID1IP1, HCFC2, SSH1, TRIM56, GABRR3, TRIM8, NRN1, GIMAP8, FUT7, KLHL6, GAS1, CENPN, CMPK2, ZBTB10, ZKSCAN4, TRIM15, NLRC5, LAP3, ARRDC3, YTHDC2, CASP4, ZEB2, DUSP5, ZC3H12D, SH3TC1, ERRFI1, FAM107A, RMI2, NKIRAS1, ACTRT3, TDP2, FAM221A, LIMK2, NOCT, CASP5, RAB33A, APOL4, TENT5A, MX1, TRIM21, MCUB, ACOD1, CITED4, ADGRE1, JDP2, RHOU, BATF2, F3, NOPCHAP1, ITPKB, HHEX, RBM43, HELB, IPCEF1, SP4, SLA, PANX1, GTPBP1, MDGA1, ERAP2, EAF1, CXCL10, ZNF516, C5AR1, RUNX3, THAP2, COL6A1, KLF5, PDE4D, VCPIP1, FRAT2, SASH1, LTA, MSRB1, SPIN4, IFIT2, PRRT2, TTBK2, HERC6, CEMIP, GIMAP5, NR6A1, PDE4B, ZNF235, JAK2, EDN1, TRIM47, CSRNP2, ZNF552, LGALS8, ZBTB39, AASS, ENPP2, NR4A2, IFNGR1, TRIM17, HAPLN3, AHDC1, OCSTAMP, C4B, KCTD5, TMEM51, MRC2, CYTIP, IFIH1, DAPP1, GAS2L3, FGD4, ZNF774, SLFN5, EPM2A, GK, ZCCHC14, KCTD7, PIK3CD, MBD4, RAPH1, BLOC1S6, GADD45G, BRIP1, MLKL, GIMAP2, ZNF200, DYNC1LI1, HERC5, GAL3ST4, ARRDC4, TEAD4, TRIM71, IRF1, CSTF2T, STARD8, ING2, CCDC9B, TRIM69, ZC3H8, FCGR1A, STAT1, SLAMF8, TPRG1, PTPN2, MPZL2, ARID5A, CD80, SNX20, ZNF367, LCP2, DENND4A, REEP4, SP110, SMAP2, RNF2, TBKBP1, SHFL, ACAP1, PVR, RBCK1, PPA1, SNRK, CDC7, SOWAHD, SLAMF1, CD70, TLCD2, MNDA, EIF2AK2, TNFSF14, DAGLB, MYC, GPRIN3, SGK1, SIPA1L2, PDGFRA, VAMP1, DAPK2, GPR85, RNF144B, GPR42, GPR84, TMEM217, ITPKC, NREP, PDP2, GADD45A, BCL2L14, SLC16A6, FPR2, P2RY8, SERTAD1, GEN1, NET1, RIPK2, LFNG, TASL, HIVEP2, JAG1, CXCL9, PLAAT4, IL16, RRS1, TSHZ3, TRANK1, STAT2, PIK3R5, DNAJB5, NFKBIZ, ZNF589, CFB, CTIF, ZC3HAV1, CLP1, RESF1, PDPN, COL6A2, ZFP36, ANKRD13D, TSPOAP1, TRIM65, OAS2, NMI, IFI16, RNF166, TSPAN15, SURF6, FZD2, RNF213, ACSL1, TENT4A, ETS1, PTPRE, GEMIN6, SERPINE1, TMEM255B, FBXO6, B3GNT8, ZXDB, AIM2, ZNF613, OAS1, SLC20A1, MYO1B, TAGLN, TANC1, LOC124900372, CASP1, CTSK, SOCS2, CAND2, TRIM5, HMGCS1, PAQR5, DTX3L, AQP3, FAM78A, PDP1, FZD5, ARAP2, BCL3, RNF168, LYL1, XAF1, NASP, HTR7, SNAI3, ITK, IFIT3, GPR183, SIAH1, TNFAIP1, WRAP73, IRF7, CERK, DRC4, BRCA2, PTPN1, PPP1R3D, ERO1B, ARL13B, CCNJ, TAL1, PRR5L, PRELID3A, GSE1, C19orf12, ARNT2, TXNL4B, PSTPIP2, RNF122, TPPP, TRNP1, RHBDF2, PSMB9, ICE1, CIBAR1, VAMP5, STING1, NYNRIN, FPR1, STAMBPL1, GEM, NR4A3, IRF9, APOL3, ARHGEF37, CXCL1, DNAJA1, AKAP5, AP1AR, PKNOX1, SWT1, SCYL3, NEXN, CFH, LRATD2, TMEM140, RND3, IL18BP, TAP1, SPARC, ANXA2R, ERLIN1, CDC42EP4, NIPSNAP3B, RERE, SP100, DSC2, HELZ2, PLIN2, AMPD2, MRPL32, CXCR4, LACTB, LHX9, STX11, SECTM1, APOBEC3G, PHACTR4, AMOTL2, STEAP4, VPS9D1, DOK2, CA13, EEIG2, SLC45A4, KCTD14, MARVELD2, CCP110, IL17RB, ZNF365, LYSET, TFAP2C, ZNF347, MEF2D, TSC22D1, ANXA3, PNMA2, TNFAIP8, TMEM185B, PIM1, TNFRSF1A, PLEKHG2, LAIR1, TMEM54, DDIT4, GREM1, INPP4B, MAP3K8, RIPK1, AVPI1, HNRNPF, JCHAIN, ZFP36L1, PALS1, DYRK3, KLF10, ARHGAP11A, P2RY14, SMG1, IKZF2, PUS3, PLEKHA5, KCTD6, SLC15A2, TRAFD1, SOCS3, RUMY2, ATOH8, IL6ST, TBX21, ADAMTS15, SIX1, SH3BP1, GIMAP7, LMNB1, SHOX2, PTGS2, SLC25A28, GCLM, LYSMD2, SPRED2, ZXDA, PHLDA2, FZD1, LONRF1, IFI44, CCNL1, NLRP2, TNIP3, APOL2, RASGEF1B, SNX16, ANKRD37, SMAD6, RALA, PHLDB1, NDP, IL7, IL2RA, ST8SIA4, CD69, POLR3D, KRT17, IFI35, DACT1, ADAM12, PLEKHF1, CIITA, FAM124A, ZNFX1, IFI30, SNX18, FFAR4, SRSF7, CALHM6, HSPA1B, PPARGC1B, ZBTB21, CCL13, TMEM154, HSPA6, PLSCR1, CLEC5A, DYRK2, MBOAT1, ADM, IL31RA, GRAMD1B, B3GNT5, CSRNP1, SLC37A3, EZH2, IFITM2, AZIN2, TSC22D3, TRPC5OS, IL15RA, CDCA4, SYNC, KSR1, BCL2, BAZ1A, DUSP7, CEP85, YPEL2, CRYBG3, YWHAH, ZNF107, DNAJB1, MTMR9, RIN3, IFITM3, ATXN7, SLC16A7, GALNT3, LRR1, SPRY2, POLD3, DZIP1L, TIFA, CXCL11, CD274, APOBEC3F, DEPP1, CDADC1, BATF3, XRN1, FBN2, ANKRD22, JADE1, VASH1, FOS, APOL6, RBBP6, KBTBD2, ZFP36L2, CEP162, XBP1, FOXP1, OAS3, B4GALT5, IRF8, FEM1C, TOR4A, IL27, C3orf38, TOP3A, SSTR2, EHF, PPP2R2A, ENDOD1, HMOX1, TLR7, GBP4, SAV1, CSF2RB, ZBP1, DDIT4L, HLX, MAP3K14, DAGLA, SLFN11, RHOB, RHPN1, SPTLC3, MX2, CLEC1A, TRIM32, CCL7, STARD5, LMTK2, AK4, TLE1, ABHD17C, MMAA, CGAS, DEPDC7, ASPHD2, IGSF21, SERPING1, MYD88, SLC2A3, PLEKHH1, TMEM150A, SAT1, CEMIP2, FGD5, TRIM25, OTUD1, BCL7A, LNX2, TBC1D22B, PML, HESX1, TMEM53, C21orf91, RHOH, FFAR2, PIP5K1A, IL6, INAFM2, TLNRD1, BPGM, CASP7, RAB33B, VEGFA, IFITM1, RHOBTB3, ACVR1B, GTF2B, RELA, CCL8, ABRAXAS2, SH2B2, FBXL5, RBM7, TBC1D30, WSB1, IL10RA, ARRDC2, GSDMC, AKAP12, RBMXL1, CXCL2, PIGH, TMEM86A, IRF2BP2, PARP14, TDRD7, FRMD6, TLR8, ZNF366, TRIM22, ZNF181, NRP2, KLF6, ZNF710, DDX60, ZBTB18, HCAR3, EGR2, NUDCD1, IER5L, FES, CLEC12A, GBP2, SAMD9L, CDCA7L, RNF217, TEX30, PMAIP1, LRRC4, TENT4B, LCA5, AMOT, MAK16, ADGRE5, EPSTI1, ICAM4, TENT5C, TIPARP, SLC46A2, ZNF697, DBR1, PLEKHO2, TGIF1, BAZ2A, SMAD7, HAUS8, RTP4, DEDD2, DLC1, CXXC5, IL15, USP6NL, TREM1, TNFSF10, FBXO30, PGS1, PLEK, MAP3K21, NRSN2, NOD2, FPR3, TESK2, USP18, UCP3, NOD1, TAGAP, TRIM10, MCTP2, INKA2, PLAAT3, DHX58, PDK4, DTNBP1, HEG1, SIGLEC9, C3orf62, TTC14, BATF, KIF24, ID3, UBE2S, KANSL1L, RIOX2, DDX28, AGO3, PKIB, ASCL2, CBR3, PSMB8, SLC1A2, HCAR2, ANTXR2, GRIN3A, IRF4, LATS2, PARP11, SQLE, DOK3, TEC, NAMPT, ZNF276, TRAF3IP2, RAB20, RNF128, WNT5A, HMGCR, RNASEL, TRMT5, P2RY1, SOCS1, MMD, GCA, DKK2, LCOR, C16orf54, CYSLTR2, STAP1, RALGDS, LYPD1, PTTG1, CASP10, TNF, KREMEN1, SLC30A4, HSBP1L1, IFIT5, CPSF4, PPP1R15B, GBP1, USP42, KIAA0040, PARP12, RAB27A, ARL5B, FAM161B, SLC7A2, FZD7, TRIM24, STAT3, DNMT3B, IFFO2, TRIM36, FAM241A, TREML2, PARP9, OASL, SRFBP1, ZNF267, ARPC5L, SH3PXD2B, RNF169, CHST15, TGFB1, ETV7, RSAD2, TNFSF8, BORCS6, RNF135, GASK1A, KANK1, ST3GAL6, CD7, NDRG2, CCL2, SDE2, USP2, KLHL21, STX1A, SEPHS2, MAT2A, SMCHD1, PSMA2, CCDC9, RIGI, SSB, GCH1, KLF4, N4BP2L1, TFEB, OLR1, HPSE, BACH1, BLZF1, THBD, BHLHE41, MITD1, BTG2, HS3ST1, SBNO2, MYLIP, PELI1, SCML2, RAPGEF2, TLE3, FAS, CCNG2, CLEC7A, GBP5, RNF19B, RTTN, APOL1, CLASRP, KLF3, EID2, FAM20A, ICOSLG, TOP1, TMEM236, TCAF2

Column: Table3.xlsx-Table_5-SYMBOL
Genes (2345): DAG1, TSHZ3, CCDC102B, RDH13, LILRA6, TEP1, ZFAND4, ARHGAP5, PLXNA2, TOR4A, TRAF3IP2, GOLM1, RALGDS, GAL3ST4, PTCHD4, HGF, TGFB1, ARHGAP24, NOD1, P2RY2, FAM107B, NMNAT3, TRIM22, EXO5, VWCE, ODF2, DOK4, ARL5B, GTPBP1, CASP4, CGAS, STK36, COLGALT2, RRP1B, LPIN1, TRAFD1, EAF1, PLSCR4, DTNB, CLCN4, AASS, CPT1A, CKAP4, NUDT7, ZNF331, GABRR3, RNF114, PITX1, EFNB1, PSMA6, STUM, STOML1, FGD6, FBN2, ASGR2, SLC30A3, TMEM60, CD300LB, L3MBTL4, DTNBP1, PKD1L1, ARAP3, ABCC5, JADE1, PTPRU, PLAGL1, SV2B, NFE2L3, ZNRF2, LYPD5, MPZL3, PTPA, GPR183, TLR4, MDFIC, RXFP1, IPCEF1, USP25, UBR1, PBRM1, MARVELD1, ZNF704, BOC, SH3TC2, AUTS2, INA, HLA-F, PAK1, CASP8, PKD2, ASB13, HSPG2, PROCR, C19orf12, REEP4, JAK2, GRAMD4, ZNF438, RIPOR2, DLAT, EEF1AKMT3, MLXIPL, FOSL2, PRKCE, NUB1, ENC1, LIPT1, RPS6KC1, CIMAP1B, PIK3R1, CPNE8, ARHGEF3, LRRC25, LPCAT4, PPP1R16B, WDFY1, CDKN2C, PCSK1, FEM1C, SQLE, ULK4, INPP4B, UBE2E1, FGF7, IGSF3, ZC4H2, RUBCNL, YPEL3, UBE2S, CSF2RB, ZNF256, NDRG4, FNDC5, EXOSC5, SEPTIN4, FGL2, GLRX, RELL1, MBD5, FSD1L, FLOT1, S100A13, EPAS1, HTR7, SLC25A45, TPRG1, SFRP4, DEPDC4, LONRF1, PDCD10, HIP1, DEK, ASPNAT, ANKH, GCA, CFAP44, RHPN2, TBC1D22B, INPP4A, SECTM1, LSM11, GAS7, STAMBPL1, PRRG4, GCOM1, CTDSPL, BLTP1, SPTA1, ST18, LRRC75A, SPTAN1, BEX1, CNRIP1, SCIMP, STAP1, AK5, RAP1GAP, CEP85, RNF217, HES6, C1orf21, HYCC1, STK26, PSTPIP2, SMOX, LRATD2, SYNJ2, ZHX3, AIDA, TMEM255B, CXCR2, FER1L6, DEDD2, PDIA3, E2F2, RFC1, CHDH, NR4A3, HS6ST1, NEXN, PELI3, DNAJC15, PAQR8, GFOD1, LOC124900372, NREP, ACBD5, TRANK1, MRGPRF, GPR82, MTFMT, ZFYVE28, STK3, HLA-DOB, PARM1, CNKSR3, ICOSLG, RITA1, TMPRSS13, BTN3A1, L3MBTL3, VNN2, DENND3, SLC31A1, DSTYK, MPRIP, EEIG1, MTSS2, ABCB1, AKR1A1, PHF11, DAPP1, SCLT1, ADCY2, PPTC7, MCF2L, POLB, CYLD, HECTD2, PARVB, CDKN1C, ERVFRD-1, STAT5A, USP42, STMN1, ZNF713, AMER1, APOBEC3F, FZD2, QRSL1, GRK4, DIPK1A, ERC2, CTNNBL1, KIF17, HCAR1, MIIP, CLEC4E, BCAR3, MBNL1, STAC, CHMP5, OLFML2B, TMX1, FCHO1, MFNG, MAML2, GNB4, RMI2, IL7, MISO1, GRINA, TSPYL2, PFAS, TCAF2, ABTB2, TGM1, TMEM119, STAT2, VPS54, UNC5C, MYOF, SMCO4, TPCN1, SYT6, SLX4, IL36RN, WDR41, OAF, KITLG, SLC38A2, STX12, HAPLN3, IL36R, CD69, CCDC167, SQOR, LCA5L, SHOX2, LATS2, SUB1, OASL, FAR2, CEP85L, WNT5A, PLPP3, TRPC5OS, RUBCN, LPCAT2, OMD, ISG15, RSAD2, SLC25A40, COQ10B, NCOA1, CDC42SE2, PARP16, EPM2A, P3H2, EHMT2, MMP15, PRICKLE1, GPR18, WSB1, C5AR1, DAAM1, ROR2, PPM1K, TXNRD1, TET1, PLEC, GPR160, PATL1, RND3, CUL1, CAPS2, RHOF, NAA20, IL15, EIF2AK2, VENTX, HACD4, BANK1, ZNF618, BHLHE40, CCR5, CD180, ARMH1, PKIB, ENTREP3, HLA-DQB2, CRACDL, ZBTB42, ZNF347, GMPR, TMTC1, ITPRIPL2, DTX3L, AHCTF1, ZNF440, LURAP1, SPICE1, P2RX1, ADGRE1, LSM6, TGFB3, RAB3IL1, HSPH1, SIDT2, RMDN3, KDM6A, TMEM179B, LRRC8E, NHSL1, ADPRS, XKR8, NFKB1, DEF6, CDH1, CCDC50, SP140, IFFO2, GPBP1, PPP2R5B, TAF1A, GBP6, IRF8, CYTH3, MTMR8, TLE3, SLC26A6, ANKRD22, OAS2, CCL7, DNPEP, MOV10, PHLDA3, PSMB4, RNF227, SH3RF3, BNC2, RAB27A, WDR62, WDR25, ZNF774, OSGIN1, CCL8, KAT2A, ENHO, DACT1, CFH, UBE2D1, CCNE2, NEB, C1GALT1, TRIM16, STAT1, DEPDC7, SLK, SYNPO2, SLAMF8, ADGRE5, UBE2L6, NYNRIN, XXYLT1, NEK7, NUDT4, RHOBTB3, RAB2B, ELFN2, OAS1, AMOTL2, SSBP4, AK2, TICAM2, RRAGC, GPR132, SLFN13, KCNJ1, RAB24, EDEM1, PYGL, PVR, ARMC6, FOS, TRIM25, PDP1, NSMCE4A, VOPP1, DRC10, SDS, APOL4, AGPAT3, PIM1, TMC8, CEBPD, CAND2, CAT, TMEM131, CFAP54, CD84, ZFP69, RPS6KA5, MAOA, ANK2, FYB1, PCNA, TANC2, INSR, ADCY9, AKAP13, HSBP1L1, CHST7, ATP2A3, PTK2, NXF1, GPR35, SNAPC4, WDHD1, PRMT2IP, SIGLEC1, ACSL1, VPS13C, RHBDD1, PRPS1, EVC, ABCC3, RDH14, ASTN2, TMSB15B, SOCS1, SIGLEC9, GPER1, MAFF, SLC25A22, SCD5, RALGAPA2, ANKRD44, ITPRIPL1, PLEKHO1, LMTK2, FRMD4A, RMC1, SYTL1, GRK5, ABCC11, FGD5, ZNF214, PCID2, TRAF5, HRH4, CSPG4, TTC23L, RASSF3, STX17, CAMKK2, CEACAM21, IFIT2, CHCHD7, DHTKD1, PTCRA, RNF125, NT5C3A, ZC3H3, DUSP3, ISOC1, TNFSF18, FANCF, MX2, PHLDB1, MOCOS, CRISPLD2, TNFSF14, DDO, SPINT1, ATOSA, TLNRD1, SLC30A7, CTTNBP2, ALS2CL, C4orf46, GEMIN4, AIM2, STOM, HES2, PRSS36, KIAA1671, CCSER1, C5AR2, NCAPH, MAT2A, DUSP10, HDAC4, FBXL5, CDA, RFK, HLX, EHD3, BATF, CCP110, FNDC3B, MYH10, AP2A2, IL17RB, CCNH, SLC31A2, GNG11, IRF2, KDM1B, CD93, SH3BGRL2, DNMT3B, ANGPTL4, RHBDF2, CAPN14, GCSAM, LTB4R, CCSER2, SH3BP2, CHST15, PTX3, P2RX4, UBE2Z, EIF4E3, TAX1BP1, DESI1, MRO, MSRB1, FAM227A, GPD1, KCNJ10, CASP5, ANKRD63, SHPK, MDN1, PHKG1, CHD3, YTHDC2, INSIG2, TJP2, FAM3C, ETV3, RNF24, INHBE, TMEM266, RERE, JKAMP, PDE2A, ATP8B1, KCNA2, RSPO3, ETV7, SERPINB9, POR, HESX1, ZNFX1, TMEM126B, IFNGR1, CALCOCO2, PGM5, VAMP5, WEE1, SLC16A5, HTR2B, NT5DC2, LCP2, ABHD15, CD28, SH2B2, LRRC8C, MAP4K3, PCDH12, PSMG2, CXorf65, IL18BP, FRMD3, FAM13A, SP100, TNFRSF10D, SLC38A5, DNAH7, NSUN3, MAX, NLRC5, GIT1, THEMIS2, CD80, DENND1B, LYSMD2, GBP1, SH3RF1, ACTR6, XKR3, ANKS1A, SPESP1, ACP3, LRP5, MACF1, ALDH1A1, PANK1, DYNC1LI1, FPR1, PSD3, MAP3K7CL, FRY, DPF3, BCL2L14, GOSR2, MYLK, ARHGAP12, TBC1D4, TTC14, TMEM131L, OFD1, CD48, IFI30, RARA, PIK3AP1, GLIPR2, UNC80, ZNF672, TRIM15, ANO4, GPN3, PGS1, ASCC3, IFI35, CD38, STX1A, GCLC, AXL, CCDC34, TBC1D10C, CEACAM1, HCAR2, MYC, PALLD, GIPC3, TLR8, MT1X, SRP54, AMPD2, HSPA4L, ZNF652, PLCB2, LIMD1, STEAP3, ARHGEF37, MVP, FBXO16, RGS18, CCNB2, RASL10A, GTF2H2C, NRSN2, POC5, TM2D3, LCOR, ENPP4, RALB, RSU1, RCN1, MCOLN2, ENTPD1, DUOXA1, MEX3B, IGF2R, PFKFB3, ZNF267, CACNA1G, CD79B, LPAR6, SFMBT2, NFKBIZ, TRIM67, DOCK8, DNAJB5, SESN3, ADGRG6, PSMB9, ATP10A, LILRA5, ADAM12, C1RL, RBBP8, PIK3R3, PDPN, DPYS, RUMY1, RBM43, GIMAP6, IDO2, SLC25A29, PPP2R2B, MISP3, RNF38, SLC25A28, ALDH9A1, SNX6, SGPL1, LARP1, ZNF318, GBP2, SAMD9L, EEPD1, EDNRB, SASH3, CNTROB, RCC1, VDR, CAMKK1, GPR84, TESK2, ZNF138, PLEKHG2, SLC35E3, DNAJA1, C1R, ATP10D, FARP2, TMEM170A, USP54, IGFLR1, LILRB2, KANK2, CCL2, SMCHD1, PML, ITK, DGKA, SEPTIN3, G3BP2, KLHL30, PTK2B, DLG5, SP140L, PLAAT3, KYNU, ZNF436, CACNA2D4, TRAF4, TNFAIP8, USP33, GAREM1, PTGS2, USP18, C1QC, OPTN, SHMT1, TGIF2, DEPDC1B, CEP162, LRRK2, SLC7A11, MSANTD3, FHAD1, LRCH1, CBX8, TMEM150C, RCAN1, ZNF200, GALNT3, RCSD1, ATP2B1, SLC6A7, PHACTR4, S1PR1, MTHFD1, SERINC5, AMOT, RTP4, FAM110B, LAP3, SH3PXD2A, NDRG2, TAPBPL, PRELID3A, LACTB, CERS6, PDP2, SLC48A1, OPRL1, TASL, ZNF443, MIER1, SPARC, FAM111B, DIAPH1, FLCN, LMNB1, ABHD4, SMG1, LMF2, PDLIM7, FBXO6, ORC6, UNC5B, MYO7B, PKP2, STK32C, FFAR2, KIFC3, CBR1, GIMAP7, ITGA11, SERPING1, DRAM1, SPTLC3, PARP12, OSBP2, SLAMF7, EXPH5, RELA, SNX20, ACTN2, GAS2L3, RC3H2, SLC20A1, ZNF142, DCLK3, EFR3A, GADD45G, TBC1D24, CNOT10, DOK5, CMTM4, SFXN2, CXCL9, CMTM1, NINJ1, NUCB1, RNF213, TLN2, GJB2, ARV1, DIRAS2, PCGF5, LPAR5, LYPD1, DRC8, ZNF620, ABHD16A, TPMT, SLFN11, CREG2, AMIGO2, FGD4, PARP3, NIPA1, ZNF224, CD200R1, EDN1, SHFL, PRUNE2, SCG3, GFRA2, KIAA0040, KDM5B, POLR1G, NCOA7, GLUL, PLPP1, AHDC1, RBCK1, SIRT5, CYP2U1, CXorf38, SEC31B, PRPF3, UBE2A, MT2A, APOBEC3D, SNAP23, EZH2, CLASRP, MOB1A, RHOU, ACTR10, GBP5, IRGQ, AGTRAP, SATB1, CPED1, EPHB1, TOX4, SLFN5, ELAVL4, SDC2, RHO, SIT1, WTAP, RAPH1, PKNOX1, CRB2, CEMIP, ANKRD50, LFNG, NAGK, KCTD7, SPATA9, TMEM45B, MED13L, IFIT1, FYTTD1, USP15, SPEG, TTC9, CTLA4, MPEG1, AK1, MLLT3, NCOA2, GBP7, IL10RA, PRELID1, XPNPEP1, IFI16, MARCHF1, CMPK2, STEAP4, SYMPK, BMAL2, THBS1, NFE2, HILPDA, PPARG, RIN3, TRIB1, PDE3B, IL3RA, IFIH1, ZFP69B, TRIM10, FADS1, MYOM1, TMEM140, ANKRD29, PRKCH, NAV1, SLC41A2, DBN1, PRRT2, IDO1, LEO1, LRRC3, DDX23, TRIM56, ACSS1, P2RX7, PDE4B, PPP2R2A, CCRL2, TSPAN15, SLC24A4, AKNA, UCK2, ESPL1, DENND2B, PLEKHG3, SOWAHD, TICAM1, TSHZ1, TFCP2L1, FZD3, RAP2B, PRDX1, ADPRM, CLEC4D, TMEM52B, HIVEP2, IGSF8, KCNJ5, CSK, VRK2, PRDM1, PTPN1, CRYGN, ANOS1, GLDN, FAM184B, FSCN1, SOCS3, CLEC10A, PTTG1, ZNF850, MTUS1, SLFN12, TMCC2, PCM1, ZNF589, SELENOM, SLC16A6, TBC1D31, SP110, RAB20, ZC3H12D, FAM131A, PSMB10, UBXN11, PCNX1, ADAR, MPZL2, CNTLN, ZUP1, SPATA12, SHB, ZDHHC23, NEK10, SLC8A1, ATP1B1, CA11, SLA, NCKIPSD, AMOTL1, TENT5C, AMY2B, MCTP2, ANTXR2, SIK1, TMEM54, PDK4, GPR143, DAGLB, GRAMD1C, CYP2R1, PSMA4, CASP10, ECE2, CD47, SLC11A1, TNFRSF21, RPS6KA4, TENT4A, CCL28, SLC26A11, SAC3D1, THBD, MGAM2, NMI, C5orf15, MID2, SNX10, SLC12A7, PNPLA2, AKR1C2, TBC1D22A, RRP12, C1orf226, PLEKHG4, TTN, SELENOI, EXOC3L4, UBE4B, INPP5A, ITGAL, TMEM268, CCNL1, CABLES1, ACAP1, CASZ1, RHPN1, SLC25A35, CDKL1, RAB43, SLC16A7, NIBAN1, TXN, LEPROTL1, INAFM2, NCOR2, PLA2G5, ERCC2, KCTD5, CCDC9B, BTN3A3, EHF, IQGAP3, RASGRP3, DYSF, CRLF3, CD70, GPBAR1, MESP2, SNX7, RIMS3, RASAL1, TRIM17, TRIM32, TRADD, CYBC1, FST, NUMA1, PLOD2, PRRT3, PARP11, STIP1, CXCL10, TAGLN, RTL6, NUPR1, ANXA2R, PINK1, C2orf80, HNRNPR, SHROOM2, TRNP1, YPEL1, PARP10, TRIM5, PEX3, TRIM31, TMEM79, OMG, RNF19B, ZBP1, PSMA5, ST8SIA1, PRSS23, RAB11FIP5, LITAF, CD72, RFC4, PTPN6, DAB2, LGI2, CSRNP2, AMZ1, PRKX, AKT3, C6orf62, HOMER1, CXADR, PLAU, BAK1, LGR4, ECE1, SLC22A23, DMTF1, IFT122, PYROXD2, SUOX, HECW2, HBP1, AIRIM, FRRS1, FANCE, SH3BP4, CDC42EP3, SELENOS, PPA1, HRH2, NCF1, PCARE, TMCC3, FCER2, CHST12, RALA, TRIM69, CALHM6, GTF2F2, FUT4, IKZF2, FANCA, ARHGAP17, LDLR, HPD, SLC71A1, APBB1IP, AQP3, SRGAP2B, LPL, ULBP1, SYNE1, EPB41L2, NUP160, LIMS1, HOMER3, AFG2A, STARD5, ZBTB18, YPEL2, KDSR, TLCD2, CXCL2, TOP1, CA2, IFI27, NEMP1, IL1A, FAM111A, M1AP, ASCL2, MEF2D, RUMY4, NRCAM, TREML1, STOX2, DEXI, AP1AR, SAP18, MAPK6, GTF2B, HS3ST3B1, ZHX1, TAPBP, SPART, PSMB2, SLC6A12, PTGER2, MTF1, KCTD14, HOMER2, TBC1D19, ZBED1, COL5A3, TPD52L1, BLOC1S3, ARMC7, CFAP119, MAP4K5, PXDC1, TGS1, LAT2, SERPINI1, LCA5, ANKS6, UST, IRF9, IFI44L, REPS2, STK10, LIG4, STING1, PTPN2, SLC35H1, MSI2, RAB9B, IRF5, SLIT2, SRGAP3, CSF1, PRPF19, PARP14, SERPINB1, DNAI3, IL12RB1, APOBEC3A, NIPSNAP3A, CREB5, ANXA3, PKP4, ACVR2B, SCYL3, LPGAT1, KIAA0232, PLEK, ADA2, DAPK2, FHOD1, PYHIN1, PDGFRA, RNF34, GCNT1, SLC8B1, LARP7, NMNAT2, SLC7A2, DCBLD1, PPM1L, LRRCC1, KRT16, AZIN2, FBXO7, SEMA4C, NFIX, EDEM2, RAPGEF3, PHETA1, SCLY, TMEM62, ABAT, RESF1, CEP15, ZWINT, FERRY3, N4BP2L1, GSDMA, COQ10A, DCK, HMCN1, ARL4C, IL27, RIGI, SLC43A1, SNX16, DHX36, TMEM176B, RIC1, ENPP2, CLEC12A, BCL2L11, AVPI1, UBE2E2, TMEM154, SLC27A1, GALNT18, BTN3A2, SLC45A3, EFNA1, DNMBP, SRI, MYBBP1A, IL15RA, HELZ2, MMD, BRD3, DGKI, DENND11, NRP1, MCUB, GPR33, KANSL1L, CRISPLD1, ARL3, SERPINE1, IGFBP4, CD2, P2RY1, TREML2, FOXD2, PTPN13, TRIP4, CASP1, HEG1, BACH1, CD226, MID1IP1, SLC37A1, ARRDC4, TIMM8A, ACACB, TRPV4, TMEM217, SLC7A5, ASPHD2, DUOX1, TEX10, RAB3D, CMTR1, RASGEF1A, TYMP, CD163L1, ZNF551, WASHC2C, LMTK1, HERPUD1, RAPGEF2, CERK, SLC16A10, ZNF395, PLCD1, NOL4L, GPR68, TRIM36, PATZ1, HLA-DQB1, CD2AP, MICAL2, GNAQ, CHD1, STK38L, PDLIM2, LIAT1, ARAP2, PNMA2, PPP1R3B, BBX, RTL10, JADE2, IKZF1, ARL5A, INKA2, SH3PXD2B, MYCBP2, ZBTB8A, ZNRF1, LRRC61, SPRED1, MEFV, FOXO1, HLA-DOA, GIMAP2, CYBB, QPRT, ANKRD12, CCDC85A, ENDOD1, PTPRC, RHEBL1, FAM107A, SLC35A1, FAM124A, DHDH, PLCXD2, TMEM144, OGFR, MAPK13, PRKAR2B, SNTB2, CBX6, PSMA2, TLE1, APOL2, CYRIA, HIPK2, USP30, ACOD1, LGALS3BP, CD40, GAMT, TULP3, CEP72, CEBPB, NECTIN2, BLNK, SYT1, PLCXD1, SIGLEC10, NHLRC3, TRIM8, GSDMC, ZNF276, F3, RFLNB, KLF2, KREMEN1, FZD5, NECTIN1, ACKR4, LGALSL, CDR2, TRIM54, PI4K2B, BTG1, PMAIP1, TRIM21, ANK3, NRP2, BAZ1A, ALAS1, NHS, MMP25, G0S2, PIK3C2B, CEBPE, ERAP2, TIA1, ELF5, PLEKHA5, STXBP4, GSAP, RDH10, IL22RA2, RAB33A, CTNNAL1, RIPK1, ACOT11, PGM2L1, CBLN3, GPR85, PDS5B, FAT3, NRN1, MAP3K4, NOTCH3, PELI2, SORBS1, FAM91A1, TMEM97, CELSR1, BRIP1, CR1L, RAD9A, SRBD1, FRAT2, DDIT4, ATG9A, PLEKHA2, CEP57L1, SGIP1, NLRP3, CA13, FARP1, LPIN2, RAB37, GADD45A, RGS3, EID2, WNT5B, NRIP1, PELP1, KLF6, ZNF33A, APOL6, SLC60A1, NFIL3, PDGFA, HSPBAP1, SCIN, GPSM2, ATF5, FAXDC2, DYNLT3, PRPS2, JCAD, PLCL2, APOL1, STAT3, APPL2, TLR5, FHL3, TRAM2, CALML4, TMEM165, NECAB3, SPRY1, TENT4B, SEC14L2, APBA1, UNC93B1, AURKC, ITPKB, USP2, TFB1M, SRGAP1, IL2RA, TMEM200A, PAQR7, MTARC1, BCL9, RARRES1, DUSP4, IL10, SSBP3, RIMKLB, ZBTB39, SIK3, RUNX2, LY9, TLE4, ADGRA3, LAMP3, DDX60, WDR91, CD300C, CDCA7L, IGF2BP3, PSMA3, NCR3LG1, UACA, CEACAM3, OTUD1, STX11, GPATCH2L, VPS9D1, CRH, XYLT1, SNN, DES, AIF1, TBX21, HERC6, STEEP1, C3orf18, CD7, AGO1, STIM2, NAAA, FAM216A, UBL3, DHRS9, CCL13, MMAA, DUSP5, SNAI3, NADK, RHBDF1, B4GALT6, KLHL32, SMPD3, UBASH3B, CSTF3, SCO1, CPAP, CCL19, SIGLEC12, SLC7A8, FER, ADD2, KLHL13, MDGA1, RFX5, NOD2, ZNF697, ANKRD13A, KLHDC7B, BATF2, E2F5, GSTK1, METTL21A, NDP, UVRAG, NOC3L, TGM2, PAQR5, NUP153, TLR7, STK17B, NECAP2, WWC3, AP3M2, IFNAR2, SIGLEC15, GABPB1, ZNF540, C3orf38, LDLRAD4, IRF3, SDE2, BCL2A1, PXK, NFATC2, TRAF2, CYREN, GK, GNG2, PSME1, CSRP2, GNA13, RYBP, CACNB4, EXO1, HS2ST1, MX1, CARD16, PPP3CC, CLEC2B, MAN1A1, RELB, DGKD, RORB, WARS1, WDR35, SLC9A2, MRPL32, FAR1, ABI2, ST6GALNAC4, ARG2, TNF, UBXN4, TUT7, PLXNA1, DERL1, C2orf72, IFITM1, TEAD4, ZNF487, SCAI, TRMT10A, C4B, HEXD, BCL7A, STARD4, NISCH, CCR1, FRG1, SAMSN1, RAB12, PMP22, ARHGAP26, HOXB4, CRTAM, MACROH2A2, COL6A3, TMEM26, USP6NL, CDC26, HLA-DMB, NXPH3, ERICH1, ZNF366, ALOX15B, ARHGEF10L, SUCNR1, TSC22D3, TMEM229B, PCYT1A, CDADC1, IQGAP2, SLC15A4, CUTC, MAP2K6, OTUD4, NCK2, TMTC2, DAB2IP, PANK2, TMEM71, MITD1, GDI2, CSF2RA, ADAMTS15, TAL1, RHOH, SPATA18, HSF4, PODXL, RTN1, SLC1A5, NAMPT, DOP1A, TRABD2A, SRPK2, DNASE1, CARM1, PNPLA3, CKLF, PTGS1, MRFAP1L2, RASGRP4, TOR1B, MTHFD2, CARD9, RIPK2, PHOSPHO1, SMAGP, C21orf91, DNAAF4, AGAP6, DYNLT1, TRMT5, DAAM2, OAS3, SYNC, ABCC2, ARID5A, INSIG1, ERRFI1, ITGA4, GPR65, MYD88, HNRNPF, HVCN1, TOM1L2, SLC4A7, AHCY, AKR1C3, SESTD1, BRPF3, STARD13, IRF7, AFDN, TBCA, HBEGF, ZDHHC14, TBC1D2B, BCL3, ATXN1, METTL23, USP44, IL6, CEMIP2, ATP13A2, HLA-DQA1, ERLIN1, GPR146, LAMB1, BATF3, LIN9, MYO7A, RBM7, RBMXL1, ENDOG, SBNO2, UNC119B, ZC3H8, PNMA8A, GINS1, CALD1, C1QB, LAG3, RUMY2, UBD, CDC25B, TBKBP1, APLN, SSTR2, PIK3R5, NXT2, LHX4, CREBRF, RB1, ZMYM3, RAB18, FGD2, CDCP1, SRD5A1, ZFP36, KIF21A, TAF8, TBK1, DNAJC13, PPIH, FPR2, CCL20, C1S, P2RY14, PSMB8, CCND1, CMKLR1, PLAAT4, MSR1, ZNF530, ZMYND12, MAML3, PCNX4, ICAM2, CAVIN2, FAM241A, CXCR4, TLR1, BTK, IL27RA, DNAAF11, PARD3, PFKFB4, TMEM150B, KCNJ2, FAM219B, UBA6, SCAPER, CMC2, ENTPD5, PTPN4, GIMAP5, DYRK2, PPM1F, SSB, ACSL4, CCNYL1, STK40, AGPAT4, HSD11B1, XRN1, CPEB1, ILK, SMURF2, RAB33B, IFITM2, FIGNL1, ARHGAP22, RASL11A, C1GALT1C1, NOTCH2, MELK, GRAP, FZD7, SNX21, BASP1, ZXDA, IRF1, RFX8, FNBP1, HERC5, GIMAP8, PINLYP, CIART, MNDA, TNFAIP2, BYSL, COLQ, TANK, DCUN1D2, METTL6, FGL1, TMEM109, FMNL2, POLR3D, MBOAT1, ARHGAP6, BPGM, UBR2, MINK1, FAABTP, AKR1C1, DKK2, HCAR3, COL7A1, CBR3, XAF1, LYVE1, CBX1, MLKL, MYADM, ATG3, PRR5L, CHML, AKAP5, SCARF1, SNRPA, SLC1A2, IL31RA, B4GALT5, ANKRD37, CAMK2D, GCH1, IL1R1, SIK2, PDCD4, SLC25A48, IFITM3, C16orf54, SHCBP1, TAGAP, C1orf159, HLA-E, METTL4, PSTPIP1, PDE7B, POGLUT3, AP1B1, SAMD9, NR2F6, ESPNL, TRPM2, ARHGEF11, CCDC134, ZNF48, TDRD7, SAMD4A, CBX7, DRC4, KBTBD11, PTGER4, KIF21B, PDE4A, MICAL3, SRGAP2C, OPN3, DGKG, EPSTI1, MT1E, KPNA2, PIGZ, INHBA, EPN2, CYSLTR2, CNDP2, FOXN2, TAFA4, CLEC12B, GBP4, HS3ST2, AAMP, TBL1X, PLEKHA7, ELMO2, SLC30A1, DAGLA, ATXN7, ZNF584, SEMA4D, MICB, HEYL, CDR2L, TNFSF13B, PDCD1LG2, CLEC6A, TMEM223, ZFP92, NAPA, SH3RF2, LHFPL1, VWF, SWT1, VSIG10L, TMOD2, RUNX1, VCAM1, FCRL6, SSPN, BMP6, IFT140, GRIN3A, CHN2, HEATR3, ACSM3, KLHL6, KPNB1, SNX30, ESR1, ICAM1, NUDCD1, CCDC112, MARVELD2, ST8SIA4, TOGARAM2, OTULINL, PADI4, APOBEC3G, GIMAP1, SGMS2, CLEC4A, SLC35A5, NAA16, CFAP61, HMGCR, PRAM1, HSH2D, TEX30, APOL3, C2orf92, MOSPD2, RORA, BMX, SYNE3, SUSD6, SLC18A2, FAM135A, MYBPH, SAMHD1, TKT, ARNT2, DHX58, PXYLP1, PDGFC, CYP2S1, FOXQ1, BAG2, CIITA, TNFSF10, PAG1, SLC29A1, ST3GAL5, GADD45B, MSL3, MCL1, LYN, CCDC68, IL32, CFAP251, TESK1, RHOQ, OSCP1, PKIA, GPR34, ORAI2, LY75, GNE, ERP44, PSME2, PRKCZ, CXCL1, DDHD1, TAP2, SAMD13, FAM20A, MRPS6, P2RY6, DDX60L, FITM2, TSEN34, TXNRD3, ABHD17C, BTN2A2, NUDT13, DNHD1, ERAP1, KIF7, CLC, CENPX, RNF138, PDK2, NIPAL1, GBP3, PLA1A, TIFA, TUBD1, CPSF4, DNAJC1, IER5L, C4A, ITGA9, CSRNP1, AK4, FBXL4, ZFP36L2, HS3ST1, AMPD3, SKI, ADTRP, TMEM151A, KARS1, WSCD1, FYN, NHERF1, NFIA, TRMT9B, PITPNM3, DENND2C, SLC46A2, LILRB3, PSENEN, FAM177A1, APOBEC3B, MAP3K5, KCTD1, OLR1, MSRB2, MCUR1, RAB39A, BLZF1, GIMAP4, TNFRSF11A, FCGR1A, AKAP12, SFT2D2, ZNF112, GPR55, SASH1, MCTP1, LILRB1, NASP, CTSO, IFI44, PHACTR2, ETNK1, CRACR2B, LBH, ITSN1, SIGIRR, ZNF561, ANAPC10, RNF149, NBN, CD274, EMC2, H1-1, PRXL2B, PRIM1, TNFRSF1A, CXCL11, CCDC88B, CTDSP2, RNF166, FMR1, SPPL2A, CIBAR1, VCPIP1, CDK5RAP1, TBC1D7, LGALS9, ARRDC3, RRS1, BAZ2A, SMARCD3, GPD2, GRAMD1B, PMEPA1, CKS2, IFT57, SLC40A1, ZFP36L1, CD33, CSNK1E, ADARB1, TMEM132A, CCNA1, KPNA5, AGPAT5, TMSB10, PUS3, ADA, HPS5, CENPN, ZNF277, IFIT5, SOS1, ABLIM1, PLA2G4A, ZNF398, MYO1B, LHFPL2, FLNB, WDR17, SPTLC2, HRH1, SIGLEC8, DYNC2H1, TCEAL9, NIBAN2, CCDC57, TCFL5, SDC3, KLF3, KLF4, SEMA3G, GPR141, PHLDA2, EXOC3L1, POMP, ZNF439, TIMM21, MBOAT2, DNAH3, PRSS35, HELB, ADAM22, GLS, ST8SIA6, IFIT3, PITHD1, PLSCR1, DUSP7, SEMA6B, LOC124900217, SAT1, LIMK2, GSDMD, PARP9, IL17RC, AKAP7, PANX1, C1orf115, ACOT9, TACC2, S100A10, GAN, PTPN7, BST2, PC, TRIM26, SLC45A4, TAP1, RNF144B, ARID5B, JAK3, WWC1, BAIAP2, PLXND1, FAM168B, TNFSF9, PASK, TLR3, SLC25A30, NT5C, ZMYND15, DIP2A, ALOX15, C2, FNDC3A, TPD52, SLC17A9, MTHFR, CFB, CCL26, ME1, SLFN12L, RUSC2, FAS, TRIM14, CASP7, ISG20, EAF2, ZNF641, SETD6, CASP3, IGSF6, CXCL5, CLIP1, SMO, DEPTOR, RNF152, MTCL1
